Paper: PMC6158555
Source: Rummagene, which extracts columns of genes from supplementary tables. Genes are given as human symbols even where the study used another organism, and not in the table's order.

Column: fcimb-08-00307.nxml--Gene; fcimb-08-00307.nxml--Unnamed_0
Caption: then determined the predictive performance of the panel in an independent testing dataset (Figure **3**)  Differential expression of 21 genes transcripts detected in blood using nCounter expression assay (NanoString Technologies) in training and testing datasetsTRAINING DATASETUpregulated GenesAIM2DSC2SIGLEC5CASP1CD58GBP2RNF19BLIN7AADMNAMPTLOC440731CYB5R4PLAURFASLYSMD2RPS15ADownregulated GenesFAIM3CD79ATCL1AEEF1DTSPAN3TESTING DATASET
Genes (20): AIM2 ADM DSC2 CYB5R4 TSPAN3 RPS15A SIGLEC5 PLAUR CASP1 LIN7A CD58 CD79A EEF1D RNF19B LYSMD2 NAMPT FAS GBP2 TCL1A FCMR
